Gene lists read by software from the paper's tables and supplementary files (Rummagene). Names were converted to human gene symbols, whatever the organism studied; row order is not kept.

Genes (183): MS4A14, MYO7A, CD163, EMILIN2, ZBTB32, SH2D5, CCR1, MRC1, TPX2, PLA1A, B3GNT3, HOXC12, APOL3, CALHM6, SERPINB1, SERPINA9, TNFAIP6, LRAT, CENPE, HEATR9, RNASE2, EPB41L3, DEFB4B, ACOT9, PTPN22, IL38, PRF1, APOL2, CXCR6, GCNT3, CCRL2, SERPINB11, FXYD2, PHEX, M1AP, SGPP1, EDN1, CLSPN, SLC16A1, CCNB1, GBP5, RAD51, CD96, CCDC18, TEDDM1, FCGR1A, MS4A7, GZMB, CASP5, UBD, TCN2, CD177, NCAPG, LILRB2, PLCXD2, TNFSF13B, COMP, KPNA2, STEAP1B, ITGAM, CPM, CLEC4E, KLRC1, CD274, ADGRD2, GPR171, PPIAP59, CEACAM4, HYAL4, CRTAM, AUNIP, GZMA, IGLON5, APOL1, BUB1, DRP2, OLFM2, CACNA1I, SIRPB1, STRIP2, LILRB3, CTH, LIPG, ANGPT4, RRM2, SAMSN1, KLRD1, CCL24, ACSL5, AIM2, HRNR, CLEC12A, PCDHGA5, PDCD1LG2, FOSL1, TTLL9, MARCO, KIR2DS4, HMSD, IL1A, WARS1, IDO1, TLR8, RNASE13, CRNN, CXCL1, MMP1, GPR78, IL40, AURKA, NCAPH, THSD4, LILRB5, LGMN, ACRV1, DCLK3, MS4A6A, SLA2, SLC7A7, MEFV, CLEC4D, KIF2C, EPGN, RPTN, PRR11, TNIP3, SYNPO2L, HAVCR2, ICAM1, EVPLL, NUF2, TNNI2, NLRP10, ACYP2, TREML1, S100A7A, SERPINB3, CXCL17, SERPINB4, HMGA2, C3AR1, TREM1, CDCA2, HS3ST3A1, IGLL5, IL36B, MT1H, SNX10, MT1G, SYTL3, NDC80, TDRD9, RERG, OR1J4, CDH16, DUSP8, VSIG4, KIR2DL4, CD84, MPP2, CGAS, CHI3L2, IL10, CAMP, TRIML1, CTSS, DLGAP5, PI15, FOS, CCL18, SRGN, CXCL5, MCM10, LILRA6, TCN1, ABCA13, GCGR, FCAR, FCGR3A, CXCL8, SIGLEC1, CCL8, TRIM72
Column: advancesADV2021004707-suppl2.xlsx-MO_versus_LI-Unnamed_1
Caption: Click here for additional data file

Genes (854): EPHB1, CIDEA, EXOC3L1, HMOX2, UBASH3A, EOMES, LY6E, CBR3, OASL, CD36, SIPA1, LILRA1, APOC1, AGR3, SERPINE2, C1orf167, CRY2, HOMER3, TMEM163, APOBEC3H, DOK2, NDUFAF8, TLR6, CD8B, ADIPOQ, SUSD4, KRT6A, HSH2D, GALNT14, LAIR1, SCIN, KRT13, RASSF9, TRAF3IP3, MDFI, CXCR3, PSME2, HAVCR2, OAZ1, PADI1, CSRP2, RSAD2, MSR1, CCR5, C3AR1, CIMAP1B, BCL2A1, TMEM132A, PSMB10, FAM227A, AHSP, H2AJ, PROC, SLITRK6, OAS3, WDR54, DSG3, TMPRSS4, CYP39A1, BFSP1, SOX6, SH3TC1, PYHIN1, CARD11, PCP4L1, MFSD2A, SELL, SEC14L2, RASGRP2, ETFB, EPHB2, SH3BGRL3, HAPLN3, CDYL2, TIMM8B, SPRR4, GBP4, ACTA1, XCL1, ACAP1, RGS19, PYDC1, DCDC1, LGALS9C, LCK, MIPEP, CLEC4G, LTB, ALK, ACADL, FA2H, CXCL10, KMO, ZNF256, SULF2, ACY3, PGAP6, RNF180, IFI44, DIO2, PADI6, PROCR, CD3D, OAS2, SNAP25, IGFL4, SMIM43, RAET1G, BEX3, GPX2, CHST2, CLDN23, FCGR1A, VNN2, NKG7, SPRR1B, IL21R, SORCS2, TTC16, LCE3A, H2AX, ZXDA, ST6GALNAC4, DPF1, SLC43A2, PCDHGA4, TRIM58, ZBED2, APBA1, HIGD1A, REN, NABP1, XCL2, SLAMF7, PRKCQ, CCRL2, S100A2, CCDC167, CEACAM21, FHL1, PLAC8, IL32, IRF9, LAT2, RGS7, KLF2, BST2, CD27, XAF1, HBA1, NDUFV2, IFI27L2, SFN, SOCS3, DOK1, GSTO1, THY1, TOX2, NEFL, CCR7, SLA, ZBP1, CDH4, TNFRSF9, RENBP, FCGR3A, DOK3, GPD1, NLRX1, TMPRSS3, ZNF852, SIRPG, CDA, LGALS3BP, GBP5, CHRM1, ATF3, GJB6, HUNK, FUT3, TMEM150B, PIK3CD, BATF2, TM4SF19, GNG4, CD300C, KRT17, HRH3, ADAMTS15, ABCD2, ECEL1, GRAP, WEE1, ULBP2, GZMK, LRRC20, FYB1, NPM3, SLC4A8, TSPAN17, CFAP92, AKR1B15, NEURL2, IL12RB2, TRIM45, IFI35, CSTB, BBS2, FGD3, CR1, FHOD1, STAT1, CXCR1, FAM110C, GJB2, NAGS, KCNMB4, IGFL2, PFN1, REM1, ZNF57, CXCL11, KLF4, SLC12A8, CXCL13, CACNA2D2, FPR2, NCF1, C5AR2, AGMAT, IFNG, FAM25A, KLHL6, MESP2, PHLDA3, IL10, MMP9, ANKHD1, ATP2B2, AP2S1, SRM, CCL4, ARPC1B, GNAT1, C1QB, IFI27, HBA2, SNX20, LILRB1, SIK1, MEI1, COTL1, PRSS3, EFHC2, NCF4, LILRB2, PCK1, TMEM132B, SIGLEC5, RBP5, ERBB4, TMEM156, AIFM3, PITPNM1, AZIN2, HBD, SLC29A4, C2, LCE3D, MTCL1, SDK2, APOBEC3A, ARHGAP9, PLEKHG5, IL12RB1, PLAU, CNTN2, APOL3, FCRL3, SCIMP, FETUB, CEACAM4, ARHGEF28, BCL2L14, CIB1, EDA, TPI1, LGALS9, IL3RA, CST3, ANKRD29, TFEC, ROMO1, C1QTNF7, IVL, SYNPO, BOLA2B, RETREG1, CHST1, AKR1B10, MYCL, TIMP1, TYMP, GZMB, TREX2, CORO7, TLR2, ZNF831, TREML1, CYBA, RUNX1, TMC6, ACOT7, ABCG4, RNASE2, HSD3B1, TMEM198, HK2, CD8A, IDO1, PLA2G2D, HAS1, SYT9, ETV4, EDN2, TMEM145, ETS2, SYNE1, ECT2L, SLC2A12, PDXK, ALAS2, VAMP5, CYP1A2, LEPR, SNX10, PITX1, CACNA1H, ITGB6, MSC, LIMD2, DHDH, CD180, GSTM2, CCDC126, CCL5, SLCO5A1, IRF1, IFI6, POLR2L, LILRA6, CLEC7A, FBXO6, SPRY1, TNFSF4, MPZL2, STING1, CXCR6, FFAR2, TST, FCMR, PARP14, FGD2, CCDC171, ORAI2, VSTM1, RASL11B, GLYCTK, FOXS1, MAB21L1, ADGRE3, FOS, TNFAIP3, SYCE3, IFI44L, KLK6, PXDN, SIPA1L2, BCL6, ST6GALNAC1, PF4, VWF, CSTA, AGTRAP, SIGLEC7, PGAM1, MMP10, H2BC12, CD247, GZMA, FTL, FBLIM1, SLC15A3, ADAM23, KRT6C, PSMB9, SLC4A11, RPS6KL1, SLC51A, UGT3A2, S100A16, FAM221A, FCRLB, IFIT3, LIPG, TRIM22, DCST1, DTX3L, SLC4A3, POLE4, ZIC2, NOL12, HBB, LONRF1, OR51E1, TNC, AK1, IFITM3, SERTM1, SIT1, NR4A2, MMP3, FAM167B, CREG2, GPR18, TAGLN3, IL10RA, GRIP1, CKLF, CXCL17, POLR3G, TBC1D10C, LPCAT1, GSTP1, CXCR5, SERPINA1, RBP1, TTYH3, CARD6, LRRC70, CD6, POU2AF1, TRANK1, TPPP, S1PR4, PPP1R15A, TMC8, RGS20, CHRNB4, RUFY4, SAA1, APOL2, AXIN2, CFAP210, KCNJ15, KANSL1L, MZB1, C19orf38, CSRNP1, SH2D1A, HBG2, CYSRT1, SCD5, SPOCD1, REM2, GPSM3, BTLA, CTHRC1, SLC22A31, KCNK17, TMEM140, HCST, ROBO3, TREML2, SLC2A6, IER5L, CEMIP, IRF7, G6PC3, TNFSF18, RELL2, GSDMD, ITGB2, FZD2, IQCN, SYCE2, SLC5A10, SPRR3, HK3, PYCR1, PKDREJ, EPSTI1, ADRB2, PRSS27, ADAM12, PTCRA, CCL7, RTP4, CBLN1, MYC, GBP1, APOBEC3D, PLA2G2F, NFKBIZ, LGALS4, DNAJB4, ICAM3, FMO2, NR4A1, RIMS3, KLF9, SLC11A1, WNT5A, COL21A1, LDLRAD1, CYTH4, GPX3, SCD, H2BC9, GPX1, CLMB, SCO2, PRELID1, ACY1, TBXAS1, CRTAM, COMP, UBE2L6, LIF, SLFN12L, ISG15, JUN, NFKBIA, RASAL3, IGSF6, MX2, SH2D2A, UAP1L1, MS4A7, GSDME, GDPGP1, IGSF9B, MMP11, HERC6, SCN2A, C1orf122, TMEM108, CTSC, FASLG, PLEKHF1, GADD45GIP1, BCAR3, FAIM2, ITGAL, KRT16, CCDC71L, CD2, MDK, EGR1, C1QTNF1, CLTRN, KLF6, TUBB1, GRM2, TNFRSF12A, SCML4, PTPN7, CTSB, TXNDC17, BMP2, BCL2, IGFBP3, FABP6, SACK1B, PDLIM7, RASSF6, MYO1F, TIGAR, SLC16A3, SPHK2, APOL6, FOXP3, C1orf74, FUT7, WARS1, TNFRSF10B, SDC4, RNF128, ANGPTL4, CD300LF, JAK3, DUSP1, TYROBP, PCDHGA2, REC8, IRS2, PALD1, KLHDC7B, TSC22D3, KCNG1, PRSS23, LCE3E, S100A8, SDSL, TCIRG1, PTGS2, PELI2, HMCN2, CDK18, PYCARD, PARP15, CD274, CD28, TSC22D1, PPBP, EEF2K, CYFIP2, DIRAS2, IL6, PGBD5, GNLY, SLURP1, CRABP2, F2R, STRA6, ZFP36L1, EMC9, ATOX1, KIF19, GALNT6, UQCRQ, BLACAT1, HUS1B, PLCD1, S100A12, KLRD1, MAP1LC3A, PRSS51, IKZF3, TMT1B, AK7, ACP5, IGFL1, OTUD1, CALHM6, STAB1, PIP5KL1, SOX5, PRF1, P2RY8, SDS, PLA1A, PRR5, RAB32, TIGIT, PDCD1, ETHE1, LILRA2, CDH16, LY6D, CD244, PLEKHO1, LYL1, NUDT8, ELFN2, KRT6B, KRT4, HSD11B1, TP53I3, UGT1A6, CALML5, TRIM14, KRT37, ARHGAP4, CLC, HES6, EGFL7, GSTM3, P4HA3, NEK6, IL2RA, AIF1, SPP1, SIM2, CLDN8, KCNJ13, CMTM2, OR2W3, PCDHB5, MSRB1, C1QA, FOSB, FCN1, ZNF273, LGALS9B, BAX, CACNB2, MATK, FADS3, SPMIP8, ATP6V0D2, HS3ST5, CYBB, MATCAP2, ACKR2, FAM43B, FOXE1, CALN1, SLCO2B1, NELL2, AIM2, BATF, CD14, HPSE2, FAM78A, LRRC25, FUOM, MAPK11, FAM117A, PGF, APOL1, CHIT1, GYPC, APOB, LILRA5, EML6, TMSB10, SASH3, ADH6, ATP5MF, MARCHF1, FSCN1, CDKN2A, SOX18, FCRL5, STK31, CYRIA, IL18RAP, C3orf80, CENPM, SLAMF6, TIMP4, CHRNA10, PDE3B, IFITM2, LILRB4, S100A9, NUDT22, RDH16, TBX21, ZYX, DSC2, PCED1B, MARCKSL1, SLC25A25, CDNF, SIGLEC14, EIF4EBP1, RAC2, LGALS12, SEC61G, GARIN4, CHRNA3, UST, PLEKHO2, CXCL9, SPRR1A, NETO2, SLC38A5, JAKMIP1, UBE2S, CSF3R, HELZ2, SELPLG, SDF2L1, SUGCT, TMPRSS6, TULP3, CALML3, CNFN, ANGPTL6, APOBEC3G, LCE3C, WNT2, VSNL1, ANKRD18A, GZMH, OAS1, MS4A1, SULF1, PAX5, DLK1, NTM, UQCC5, ZBTB16, IL7, PMCH, PROB1, ATP5F1E, AGAP2, MROH2A, SULT1B1, DHRS9, MYADM, FOXP2, LY96, SLC19A1, FPR1, CD3G, DUSP4, ANXA2R, MX1, TAC1, TIPARP, DNASE1L2, KRT79, AOAH, RGL4, ANKDD1B, UPP1, TRIM17, CMPK2, KIR2DL3, PPIB, FERMT3, RAMP3, FABP5, RAB20, F12, PSTPIP1, FBXO10, CDH26, ACTN1, HEPHL1, COMTD1, ISG20, C1QC, IFITM1, TMIGD3, CFAP251, ABI3, UCP2, KLF5, CIB2, NLRC3, CAPN8, PFKFB4, TNNT3, TNFRSF1B, PCDHGB4, CD164L2, JPT1, TNFSF14, TREM2
Column: advancesADV2021004707-suppl2.xlsx-DEGs_communs_LIvsMO-Unnamed_1
Caption: Click here for additional data file

Paper: PMC9092416 (part 2 of 2)
